Paper: PMC12162354
Gene lists read by software from the paper's tables and supplementary files (Rummagene). Names were converted to human gene symbols, whatever the organism studied; row order is not kept.

Column: MGG3-13-e70108.nxml-TABLE_1-Gene
Genes (10): SACK1H, AMBN, LAMB3, AMTN, LAMA3, COL17A1, DLX3, AMELX, ENAM, SP6
